Source: Rummagene, which extracts columns of genes from supplementary tables. Genes are given as human symbols even where the study used another organism, and not in the table's order.

Genes (115): PARP3, EP300, HELQ, CDC7, BRCC3, RAD51D, BRIP1, ARID2, FAAP100, NTHL1, XRCC1, MSH2, RAD52, DCLRE1C, PMS2, CUL4A, RTEL1, RAD21, MUS81, MLH1, FANCA, BABAM1, FANCD2, RNF8, RAD54L, NEIL3, MCM8, UIMC1, RBBP8, ATR, LIG4, BABAM2, UBE2T, RAD51B, FANCE, MCM4, TP53, FAAP20, MSH3, XPC, FANCC, RPA1, TP53BP1, PRKDC, PMS1, FANCF, PAXIP1, ATM, FAN1, EME1, NEIL1, NEIL2, MLH3, MBD4, PALB2, RAD50, RIF1, POT1, FUS, ERCC6, EXO1, CHEK1, ERCC1, FANCI, BRCA2, BLM, FANCB, XRCC3, MCM5, SLX4, RECQL4, POLD1, SLX1A, BARD1, WAS, XRCC4, MRE11, RAD51, NBN, RAD51C, AXIN2, DDB2, SETD2, FANCG, FAAP24, XPA, DMC1, XRCC2, ERCC3, POLE, PNKP, NIPBL, POLB, ERCC4, TDG, MUTYH, MDC1, DDB1, ERCC5, GEN1, ERCC2, PPP4R2, OGG1, FANCM, RECQL, ABL1, NSD2, FANCL, BRCA1, PARP1, ABRAXAS1, RAD54B, MSH6, WRN, POLQ
Column: Table_1.docx-0-Gene
Caption: these genes and associated pathways can be found in Table 1, Figure 1, and **Supplementary Table 1**  Click here for additional data file

Paper: PMC8546202
